Paper: PMC4757735
Gene lists read by software from the paper's tables and supplementary files (Rummagene). Names were converted to human gene symbols, whatever the organism studied; row order is not kept.

Column: v1.xml-Table_1-Locus
Genes (10): ADAMTS3, CEP68, GATA6, GPR85, MTHFD2L, PRKAG3, PROX1, RMI2, TM4SF5, ZNF274
